Paper: PMC9684445
Gene lists read by software from the paper's tables and supplementary files (Rummagene). Names were converted to human gene symbols, whatever the organism studied; row order is not kept.

Column: 41598_2022_24347_MOESM1_ESM.docx-0-Unnamed_0
Caption: (Fig. 6). Among the 267 FFLs, 248 were TF-FFL, 8 belonged to miRNA-FFLs and **1**  Supplementary Information
Genes (42): PML EGR1 BRCA1 HDAC1 AHR XBP1 ESR1 FOXM1 E2F1 TCF7L2 NFKB1 SOX2 KLF5 RUNX1 SNAI2 JUN RELA ERG HDAC2 SRF FLI1 E2F4 ETS1 TFAP2A GATA3 JUND TF AR RUNX3 HIF1A EP300 ATF2 EZH2 SP1 BCL6 CTCF STAT1 MYC TP53 FOS TCF4 STAT3

Column: 41598_2022_24347_MOESM1_ESM.docx-0-Unnamed_2
Caption: (Fig. 6). Among the 267 FFLs, 248 were TF-FFL, 8 belonged to miRNA-FFLs and **1**  Supplementary Information
Genes (32): GLCE PAX3 TNFAIP3 TJP1 STAT3 ITGA6 TCF4 GLS VCAN NRXN1 FMR1 VEGFA SATB1 SMAD7 RORA MYC TP53INP1 ZEB1 MAP3K1 JAG1 TGFBR2 CCND2 PTEN LIN54 ATXN7 EDN1 ERG MMP9 CCND1 PTGER4 SOX4 CXCL12

Column: 41598_2022_24347_MOESM1_ESM.docx-0-miRNA-FFL_1
Caption: (Fig. 6). Among the 267 FFLs, 248 were TF-FFL, 8 belonged to miRNA-FFLs and **1**  Supplementary Information
Genes (7): PAX3 VEGFA CCND1 PTEN NRXN1 VCAN MYC
